Paper: PMC11523907
Gene lists read by software from the paper's tables and supplementary files (Rummagene). Names were converted to human gene symbols, whatever the organism studied; row order is not kept.

Column: 40364_2024_Article_673.nxml-Table_3-Biomarker
Genes (5): BCL2 CDKN2A DMD SHARPIN VIPR2
